Source: Rummagene, which extracts columns of genes from supplementary tables. Genes are given as human symbols even where the study used another organism, and not in the table's order.

Genes (35): ACE, ACTB, CACNB3, DCAF15, DCAF16, DKC1, DLG4, DNAJB6, EGLN3, EHMT1, EID2, ENO2, HMGCS1, HTATIP2, KLF7, MCM2, MCM3, MCM5, MCM6, NAGLU, NARF, NOP58, P4HA2, PGM1, POLR3D, PPRC1, SCYL2, SEMA6C, TMEM167B, TMEM44, VEGFA, ZNF281, ZNF496, ZNF581, ZNF800
Column: supp_072611.119_Supplemental_tables.xls-Supplementary_Table_S2-Supplementary_table_2_Data_used_to_obtain_the_Figure_2B
Caption: Supplemental Material

Paper: PMC7373995
